Paper: PMC13555414
Source: Rummagene, which extracts columns of genes from supplementary tables. Genes are given as human symbols even where the study used another organism, and not in the table's order.

Column: mmc2.xlsx-Table_S1-Table_S1_Consensus_P300_proximity_labeling_interactome_in_iPSCs_cultured_in_mTeSR_Plus_medium_related_to_Figure_1
Genes (597): AHDC1, TLE4, ZNF174, ZGRF1, GSE1, SMARCC1, MTA2, PRDM4, PAGR1, EOMES, MED22, MED29, PRDM14, HDAC2, FOXO1, TRIML2, ZBTB2, ZNF398, ZMYM3, ZBED1, GPATCH1, ZSCAN25, ZMIZ2, FYRD1, TRIM33, ATXN7L1, CECR2, DDX23, KDM6B, HDAC3, TET3, EP300, RAD54L2, KIF20B, SCNM1, NPAT, MED1, DNTTIP1, HDAC1, MRGBP, SETD1A, TFPT, CHD4, SART3, ZNF407, TOX2, SNF8, CLSPN, CCNB3, EXOSC4, FN1, TCF4, TAF9B, MBD3, OGT, BRIP1, SETD5, L3MBTL3, INO80E, ZBTB46, CCNK, MED30, BRD4, MED18, EXOSC5, RCOR1, BRCA2, ZNF114, TAF5L, JPT1, CREBBP, LIN37, BAP1, TCEAL4, SUPT20H, SSBP4, MEAF6, SGF29, DCLRE1A, SPAG7, ARID4B, VEZF1, SOX9, ENSA, SMARCC2, DMAP1, RNF2, NCOA6, ZNF397, NFAT5, CDCA2, KIAA1958, NR2C1, BRCA1, IRX4, ZNF449, BCL9L, SMARCA2, E2F8, MED21, MAML2, SMARCE1, SLX4, ZNF18, FAM222B, AUNIP, GATAD1, KDM6A, SPOP, CMTR1, PMF1, FBRS, COMMD10, NAB1, NUP50, INTS13, HHEX, GRHL2, PHF23, LMX1B, CENPU, MED28, PRPF3, ZNF521, BICRA, ANKRD10, BRMS1, ZNF282, SMARCA4, MAGEL2, SIX5, ADNP, BCORL1, PRCC, ZNF646, IRX2, ZBTB21, LDB1, GMEB1, ERICH1, PIAS2, MYB, KLF4, CCDC97, NCOA2, KAT5, RBM23, IRF2BPL, SMARCD3, CDK12, MBD6, USF3, MED23, SMARCD2, KANSL1, TCF7L2, KANSL3, FIGNL2, TADA3, PHC1, XAB2, ZNF200, ZNF281, RBBP4, FOXO4, ZBTB25, MED6, MRTFB, PCGF6, TAF12, PPIH, DCAF5, AGFG1, SOX17, BOD1L1, MYBL2, L3MBTL2, CSTF3, YEATS2, SUGP2, PPIE, WRNIP1, TEX13B, CHD7, EPC1, ZNF592, SUDS3, ATF7IP, SUPT7L, ABRAXAS1, WDR82, LHX4, PSME3IP1, SETD1B, HCFC1, GTF2F1, TRIM11, YAP1, PPARGC1B, WAC, INTS15, CPSF4, BRD9, TBX1, KDM3B, MUS81, IRF2BP2, KLF10, ZNF629, CDK2AP1, PPIL2, KLF15, NOSIP, SORBS1, GTSE1, RFXAP, HIC2, PALB2, ICE1, POLR3F, ETV4, MED4, MED13, PAXIP1, HMG20B, PHF21A, ASXL1, JMJD1C, KMT2D, GATA4, PIAS1, EBF2, PCGF2, MED11, ANKRD11, LZTS1, E2F4, ISY1, WDHD1, MAML1, CPVL, BRMS1L, RPRD2, ERCC1, ZNF148, SPDL1, PMS1, CD2BP2, UIMC1, TBL1X, HIVEP1, GLI2, PPRC1, PTAR1, SALL2, MIS12, DPF1, SSBP2, ERCC4, ICE2, TCF3, ARID3A, UBAP1, RAI1, CCNC, CBFA2T2, CCAR1, SAP130, RFX7, UBR5, ZNF776, ATF2, BCL7B, MED12, HIRA, NCOA3, LEO1, MED13L, TAF4B, ATXN1, EME1, MED9, SPATA2, ZFPM1, SMARCB1, PRPF40B, JUN, EXOSC3, PRPF4, MED24, GATAD2B, FNBP4, TOX4, ZBTB12, EP400, ELP4, TAF9, ZNF827, ATXN1L, ZBTB14, GPATCH4, ZMIZ1, SS18L2, TET2, RBBP5, SUGP1, CPSF6, ZNF639, SYMPK, SP8, PPP1R10, VAT1L, TLE1, NANOGP8, ZBTB33, TNRC18, ARID5A, RBM12, MORC4, TSSC4, TBL1XR1, ZFP91, MBTD1, MSANTD2, DPY30, EPC2, JUNB, BICRAL, NFRKB, USP42, HDX, PRR12, SALL3, ZHX2, FOXA2, PEX14, SKI, NR2C2, MED27, ASH2L, AHNAK, RXRA, SBNO1, HELLS, ZNF408, NELFE, ERCC5, KMT2C, UBN1, TFG, ZKSCAN4, CER1, ZBED4, MED8, N4BP2, ZNF516, PSPC1, PLXNA1, SIN3A, VGLL4, CSTF2, S100PBP, IFI16, TFAP2C, GMEB2, ASXL2, BCOR, ARID3B, MBD5, PRPF18, TCF12, DOT1L, TLK2, PBX2, SKIL, MPHOSPH6, INTS14, MIDEAS, WWTR1, KDM1A, ARNT, RNPC3, MED10, PYGO1, ELL, SOX13, ZBTB3, RESF1, NOL4L, MRTFA, ETV1, ARID1B, CDCA4, AGGF1, PYGO2, ANLN, MED15, RBBP8, CHD6, TAF7, ZBTB49, RUNX1T1, DPF2, USP34, ORC3, ZNF446, ZNF608, KDM1B, SS18, C1orf52, REXO1, ZFHX2, TADA2A, ING2, MLH1, HEXIM2, HSF1, ZKSCAN3, VPS37A, CPSF1, MEF2D, GTF2I, MED16, ZIC2, ATXN7, ING1, NCOR1, SLX4IP, SNAPC4, DSN1, CDK8, WDR5, RPRD1B, TRERF1, USPL1, EXOSC10, PRMT2IP, RCOR3, TASOR2, DEPDC7, POLR3C, TSHZ3, ING3, AHR, NSL1, AFF1, UBN2, PLAGL2, COP1, SOX8, SALL4, EMSY, FOXO3, TLK1, GON4L, STXBP4, ZBTB10, ZBTB1, GATAD2A, QRICH1, ZNF217, NUTM1, LIN54, TCF7L1, MED26, CPSF7, CDK13, TDP2, SBNO2, TADA2B, CFDP1, IKZF5, INO80D, MIER3, QSER1, NUDT21, MED31, ZNF597, CDC73, PDCD7, TET1, CASP8AP2, DIDO1, INTS10, IPMK, SIX4, LIN9, ZMYM2, ZNF609, LDB2, EAPP, TRIM24, CCDC174, NCOR2, FOXP4, BAHCC1, ZKSCAN2, FOXJ3, SYNRG, MED7, EYA3, JAZF1, TEAD3, ELF2, IRX1, ZNF687, KNL1, ZNF746, MCM10, MAML3, JUND, CXXC5, SP5, FOXJ2, SSBP3, CITED2, CYLD, KBTBD7, PITX2, ZKSCAN5, BRCC3, BCL7C, LMO3, YEATS4, ZNF205, KMT2B, IGBP1, ILKAP, ZC3H4, MRE11, ZNF423, NCOA1, BEND3, ZNF318, FIGN, SALL1, BORA, TAF1, MED19, KMT2E, WDR33, CHAMP1, MLLT10, ADAM19, MED20, MED14, ZNF564, DDX42, TAF6, MN1, EXOSC6, RREB1, NACC1, FOXH1, POGK, TADA1, GPS2, CSTF2T, CXXC1, KHDC4, CCAR2, ZNF268, HIPK2, MGA, SMARCD1, SATB2, MTF1, MYL4, ZNF292, KBTBD6, JPT2, CEP152, TLE5, SF1, PHF12, BCL11A, PRRC2B, BACC1, GATA6, ZBTB34, CENPF, RBM10, MNAT1, TNK1, GMNN, MAX, SESTD1, ACTL6A, KMT2A, LIN52, LMO4, PROSER1, LHX1, GABPA, ARID1A, BCL9, SIN3B

Column: mmc3.xlsx-Table_S2-Table_S2_Consensus_P300_proximity_labeling_interactome_in_iPSCs_cultured_in_StemFit_medium_related_to_Figure_1
Genes (698): MEAF6, NELFE, SEPHS1, E2F4, RBM6, INTS14, CASP8AP2, RBM17, STAMBPL1, ZMYM4, ATXN1, BRCC3, CHAMP1, SAP130, CENPF, ZNF292, MAML3, DDX42, GLI1, PRPF4, ZNF710, ARID4B, PSPC1, TAGLN, MLH1, PROSER1, KMT2E, SUGP1, MSANTD3, NCOR1, PRPF40B, PRPF18, DSN1, POLR3G, E2F3, RTKN2, TADA1, TOX4, HIC2, NCOA1, RNF216, CBX4, PRPF3, SF1, KDM1B, MED30, ACTL6A, KPNA4, SGF29, ZNF669, DCLRE1A, SMARCB1, SHTN1, TNRC18, INVS, TP53, PITX2, WDHD1, ATXN7L1, PBX2, MED21, KLF4, TEAD1, MLLT10, KANSL1, ETV5, PIAS1, MAGEL2, TLE1, TP53BP1, SPATA2, PSME3IP1, MNT, GMEB2, BAHD1, CDK13, EMSY, HMG20B, VGLL4, DPY30, KPNA3, HEXIM1, ZNF398, FANCM, FOXA2, BCL7C, WDR83, SPDL1, L3MBTL2, LSM8, MRE11, PIAS3, ANKRD12, FYRD1, CHD4, SALL1, IRF2BPL, STAM, WRNIP1, RCOR1, NACC2, RFXAP, CCNH, ETV3, C1orf52, ASH2L, POLR3F, RBM23, KANSL3, MYCN, WAC, TRPS1, MTF1, PHF23, SCAF4, IRX1, PABIR1, DMAP1, ZBTB33, ZNF281, IRX4, DNTTIP1, NUDT21, KMT2C, SPOP, MED20, PAXIP1, RESF1, CHD7, NAB1, PPIH, ERICH1, BRMS1L, PMF1, RXRA, BRMS1, TLE4, LSM2, AUNIP, ZNF629, MAZ, CHERP, ZBED4, ZNF521, ZNF746, POU2F1, ZHX2, ATXN7L3, JPT1, INO80, SETD1B, CCDC174, CELF2, RREB1, ZNF318, SS18L1, KAT5, BCL9, ING1, CCDC97, ATF7IP, SMARCA4, KDM3A, PRDM4, BACH1, SPC24, TOX3, EAPP, RCOR2, MED15, NASP, POLR2G, MBTD1, ZWINT, TNK1, ZMIZ2, SUPT7L, MSL1, CCAR2, BRIP1, NPAT, CXXC5, PIAS4, MRTFB, SOX21, SIN3B, ZNF687, MED4, MED31, CMTR1, NFE2L1, PRRC1, TIGD3, UBR5, PTAR1, RNASEH2B, GPATCH1, ORC3, MRGBP, AHDC1, SMARCC2, IGBP1, ZMYM2, FOXO1, MSANTD2, MAML2, DOT1L, SATB1, TSSC4, TADA3, MUS81, N4BP2, RFX5, TLE3, BNC2, TRIML2, MBD6, PRMT2IP, SMARCC1, ICE1, MTA2, SMARCD2, PSME3, MED8, ETV1, MYB, MBD3, TRERF1, ENSA, CPSF1, CEP43, SESTD1, ZC3H4, TAF9, FUBP1, ABRAXAS1, PALB2, GATAD2A, DHX38, MED10, LDB2, FIP1L1, MED13, CPSF4, MED24, JPT2, DPF2, CDK12, PRR12, ZFP91, SMARCA1, SF3B1, EOMES, ING2, SYNRG, YEATS4, NIPBL, BCL11A, SOX9, MNAT1, STEEP1, TAF6L, ARID3A, TDP2, TCF7L1, MRTFA, TBL1XR1, ZNF335, SMARCD1, IPMK, RFXANK, ARNT2, CREBBP, POGK, SPAG7, KIAA1143, MED23, SALL3, ANKRD11, MASTL, ZNF217, ZBTB14, CENPH, INTS15, TADA2B, ZBTB12, RBM25, SSBP3, BAP1, UBE2T, TESMIN, ZNF423, MAML1, TRIM24, BDP1, SLC4A1AP, POLR2I, SART3, MAPK6, USP28, SS18L2, MED28, JUNB, MIER1, SS18, JUND, ZNF384, DIDO1, MED1, BRCA1, KDM3B, MED6, BCL7A, SOX8, SOX13, MED12, UBR7, ETV4, HHEX, MED18, GTF2A2, VEZF1, EP300, KDM1A, GTF2F2, ASXL2, SENP6, IRX2, CFDP1, CBX1, CABIN1, JUN, ATF7, KMT2A, KAT14, NOAZFP, ERG, CUX2, C11orf58, TRIM33, ETV6, MED14, QSER1, FNBP4, FAM222B, ZBTB3, TET3, NFAT5, KDM6B, SKA1, RBBP8, GPATCH11, SMARCA2, MED22, NFRKB, SCNM1, KIF20B, CAMSAP1, ERCC5, WWTR1, EPC1, CDK8, GRHL2, SKI, BRD4, EYA3, E2F8, CWF19L2, ZNF609, SNRNP35, TRIM11, WDR82, FIGN, EPC2, HBP1, P3H2, NSD1, PHC1, HSF2, MED13L, ZIC5, SACK1G, ANKRA2, KNL1, CAPN15, FOXP1, ZBTB44, QRICH1, PHF12, NR2C1, ATXN1L, ZNF639, BOD1L1, FBRS, RBM12, ACTR8, EXOSC10, UBN2, CPSF6, ADGRV1, ZNF653, ZBTB21, HIRA, KMT2B, FOXO4, RCOR3, ZNF592, PRDM14, TET1, KLF10, TCF20, ZBTB25, RFX7, RNF20, CCNT1, RBPJ, KBTBD2, CCAR1, BAHCC1, PPP4R2, MED26, CBFA2T2, MYBL2, TCF3, RND1, MIDEAS, CLSPN, ARID3B, DEPDC7, NCOA6, TLE5, SSBP4, MED19, HDAC2, RPRD1B, RASSF3, SUDS3, ERCC1, ELK3, PCGF6, ZZZ3, CRCP, LHX4, WDR70, ZBTB35, TBX1, ZNF362, ARID1A, BEND3, SRFBP1, CBFA2T3, CHD6, MED9, REXO1, CDR2, ARID1B, KDM6A, MBD5, IFI16, MED11, HOOK3, TFG, CCNB3, TAF5L, VPS28, PPP1R10, INO80D, TRIR, ZNF777, TCEA1, MED12L, ARNT, ZBTB2, CCNC, PCNP, LDB1, HSF1, CDCA2, LMO3, MAU2, DDHD1, FOXO3, ANLN, SYAP1, PMS1, MED29, WDR5, COMMD10, INO80E, RUNX1T1, PPP4R3A, PDCD5, GMNN, PPP1R15B, ZNF516, FOXJ3, ZMIZ1, HIVEP1, SUGP2, PPRC1, ADNP, POLR2A, SBNO1, CSTF3, BICRA, SETD1A, COP1, GATAD1, AR, GSE1, ETS1, TSHZ3, SUPT20H, NCOA2, CSTF2T, ETS2, KMT2D, ILKAP, ZNF18, BRD10, CCNK, RBBP5, ANKRD40, CPSF7, TCF7L2, ZKSCAN3, HDAC3, BBX, BUD13, PHF21A, TLK1, YEATS2, CITED2, SOX5, SIN3A, ATF2, OGT, NRIP1, CHD8, CCT8, BCORL1, UIMC1, CHMP4B, TCF4, NFIL3, CYLD, TASOR2, POLR3C, SMARCD3, ZGRF1, PRDM5, KAT8, SUPT3H, CLOCK, BRD9, BEND4, MEF2D, ZKSCAN4, SNX18, ELF2, HEXIM2, SALL4, LIN54, PCGF2, TOX2, LMO4, FOXA1, USP34, NCOA3, BACC1, SOX3, ZNF597, SIX4, ZBTB10, ING3, PJA2, ATXN7, NRBF2, FAM50A, RBBP4, YAP1, MED17, CORO7, KHDC4, PPIE, ATF7IP2, GON4L, SSBP2, CIC, LSM6, JAZF1, HELLS, TGIF1, RPAP2, PEX14, SORBS1, BICRAL, MIS12, XAB2, STC2, PRRC2B, PPARGC1B, USF3, IKZF5, TET2, RBM10, ICE2, MED25, TLE2, LIN37, XRCC4, WDR33, SP8, KLF15, KIF23, GID8, GATAD2B, HDAC1, MIER3, PIAS2, TFAP2C, RBBP7, RAD54L2, SYMPK, SKA2, NACC1, EBF2, LIN52, ZBTB34, ZBTB1, MN1, MED27, ISY1, TCF12, SMARCE1, IRF6, ZNF165, CD2BP2, NANOGP8, CECR2, NSL1, AGFG1, GTF2I, TBL1X, ZBTB49, GMEB1, FOXP4, FIGNL2, ZSCAN18, NUTM1, BRCA2, TFPT, NR2C2, ZNF219, TAF10, PYGO2, WDFY1, SKA3, DDT, SLX4, SPC25, SNCA, TAF4B, ZBTB46, TPR, UGGT2, SIX5, GPS2, NUP50, BCL9L, INTS13, SCAF8, FOXL2, RPRD2, ZNF606, AHR, JMJD1C, ZNF200, ZNF148, AFTPH, HDX, EP400, PRPF40A, VPS37A, NUF2, PAGR1, HCFC1, IRX5, NOSIP, DDX23, ZNF608, MED7, MCRS1, ZMYM3, ELL, USPL1, U2SURP, CSTF2

Column: mmc4.xlsx-Table_S3-Table_S3_List_of_differentially_expressed_proteins_during_somitoid_differentiation_related_to_Figure_3
Genes (968): TMEM132B, FOXB1, PCDHGC4, CYP27A1, PPIC, LHFPL6, ELAC1, CNTFR, COX5B, PKNOX2, MT1H, ZNF362, ADAMTS12, RWDD3, PLEKHA6, PCBP4, KDELR2, TCF15, MVB12B, BMP6, SYN2, APOH, OSCP1, IRF2BPL, DOT1L, HS3ST1, CPAMD8, MAGEF1, TWIST2, CEBPB, EPHA4, BRD3, ZNF711, JARID2, NKX1-2, SPIN3, ARHGEF4, RHPN1, NRP1, TEAD1, NKX3-1, PRR36, FBN2, SNIP1, GCSH, CFI, PTK2B, SP6, CAMKK1, VCAM1, UHRF1, POLR3G, GRAMD1C, SERPIND1, NEFM, ZHX3, MFGE8, GLIPR2, COL5A1, PCDH1, MEIS1, YBX2, REXO5, PHPT1, SPON1, DTX1, RIN2, IKZF4, BNC2, KLF7, F10, PRUNE2, NHSL2, CAMK1, ARHGEF17, ZSWIM4, IGDCC3, APLNR, VSNL1, RELN, AMIGO3, SEMA6B, LOXL4, FLRT3, CBR3, HOOK1, AFAP1L2, FBN1, DAB2, HAPLN3, TRA2B, GBA3, RPL22L1, SIX1, CAPN2, ODF2, RASL12, MICB, AXIN2, SAA2-SAA4, HGFAC, LYSMD3, RBP1, TNFRSF19, DACH2, BRD2, PROX1, SEMA5B, SHANK2, SLC3A2, AK4, ARR3, WNT8A, CBX8, CORO2B, ASIC1, HOMEZ, MIXL1, ID1, GALNT7, ZNF592, PRRX2, RBPMS2, AMOT, ALCAM, GTF2IRD2, ENPP2, KIRREL3, PHTF1, NAALAD2, RIMBP2, DKK4, SCRN3, TSPAN9, DGKH, LOXL3, DKK1, SOX3, LEF1, CARMIL2, MYORG, PARD6A, TBXT, PAX3, NCAM1, FABP7, SEMA6A, JCHAIN, RYBP, ATAD5, AIFM2, CADM2, KIAA1328, HK1, ZNF629, ZNF704, BMPER, TENM4, TRAF5, APOE, PON1, CXCR4, OCLN, SNAP91, C1GALT1, PRR15, CNN1, CRABP1, PPP1R3E, HOXB8, TRPC6, COL4A1, PFN2, LMO7, EPX, ABCG1, CBX5, BCL7C, EPB41L5, NLGN1, GFRA2, EVX1, SP110, ZNF740, TMEM102, VPS13A, SCML2, TIMM9, PLAU, SUV39H1, OLFM2, GRHL2, ASNS, NOL3, MUSTN1, ARNT2, COL3A1, CADM1, FAM234B, ADA, PPP1R14C, NEFL, LMO2, FGF3, C1QTNF5, GSN, POSTN, NTN1, ZNF148, ITIH4, DDHD2, ROBO2, FOXN2, ANKRD24, PCDH8, MEIS2, PSMB10, SERPINB9, PRDM14, FRMD3, ZNRD2, TSHZ2, PLEKHF1, ATF3, PODXL, SOX15, ZEB2, ZMAT3, PSTPIP2, POGZ, ITGB2, TRAF3IP2, ABHD6, SMYD2, ZIC3, STRA6, EYA4, TDRP, ACSL4, MMP25, FAM171A1, DPYSL4, WNT5B, HOXD4, POU3F2, EN2, CMPK2, CDH11, ADAMTS16, HOXA5, MYO1D, LAD1, LMO3, SVIL, VAT1L, HSPG2, HOXD1, CD320, CST1, DMRT1, PTH1R, COMMD3-BMI1, TGFB2, PPP1R18, PRICKLE1, STOX1, WWC2, FBLIM1, ZNF385A, NRCAM, MSX1, SLC39A14, IFI16, CHAMP1, SMPDL3B, PROCR, NOS1AP, PRDM2, MBOAT1, ARHGAP10, ZSCAN32, E2F8, FRMD6, PBK, SRSF10, USHBP1, CAVIN1, PLAGL2, ASPNAT, FIGN, NRP2, UNC93B1, DPYS, ATF2, MYO18A, PCDH19, SPARCL1, SMOC2, SNCG, USP28, RCVRN, OGDHL, SUV39H2, SOX2, GABRB3, ARHGEF26, TINAGL1, ATAD2, PLOD2, NANOGP8, MNX1, TBC1D8, MAP7, ENC1, ZNF675, ABLIM1, SEZ6L, CHL1, TRA2A, ADNP, RSPO3, ZFHX3, ABHD2, IRF6, CFL2, APOL2, CAPN6, ARRDC4, FLRT2, VGLL4, MATN3, RTP1, CEMIP, LRFN4, FMN1, BEND7, EDNRB, TRIM8, NR2F2, NCOA5, PHC3, EYA2, MLXIPL, ZNF580, FILIP1L, PCSK9, GPX3, MYH11, MEGF10, RCBTB2, MLLT3, DCLK1, CCDC22, ZDHHC8, FKBP7, DPYSL5, S1PR3, IGFBP5, HPDL, MEOX2, RASSF10, DGKG, TPGS1, CES1, MSGN1, HMGA2, MEAF6, PLG, FERMT3, HES7, LHFPL2, F2, ZNF280D, PDLIM2, H2AX, PCOLCE, KLHL17, FBXO41, SLC38A2, AMIGO2, EXPH5, NLGN2, VIM, PATJ, PHYKPL, CBX3, CTSV, KDF1, PPL, PLA2G4A, CUEDC1, SDE2, CDNF, ZNF703, SOBP, MXRA8, OAT, RHOF, MTSS1, VRTN, ITGAM, ZNF280C, PGM5, GDAP1L1, BRD4, CEP112, ATP6V1E2, KHDRBS3, COL15A1, CDX2, PPP1R3D, DEDD, TMEM178A, PAX2, HNRNPA3, ARRB1, PXDN, NTNG1, THSD4, ACOX2, PTPRD, KLRG2, KCNMB4, NAA40, CLCN5, MEST, COMT, KCNK1, SPINT2, PARP14, GCNT2, ZCCHC24, CCDC9, PIPOX, THBS2, CDON, IFT57, COCH, VEGFA, CASQ2, LIPG, CDCP1, INHBE, STAB1, FN1, HOXB4, SRSF9, SFRP5, USP43, ZNF687, SLC5A3, CDH1, ZBTB26, COMMD3, FGF4, TAFA4, PARP12, IQCE, RAP1GAP2, COBL, GPSM1, FBP1, LARGE2, TGFB1I1, LRRC49, DPEP3, ICAM1, WLS, TIMP3, SLITRK5, ZNF724, ZNF428, RILPL1, RND3, ZBTB18, GC, ZEB1, JUN, CA4, PPAN, AHR, ABTB3, FBLN1, SMARCD3, IGFBP4, IQSEC2, MAML3, CCDC141, ATP4A, DPEP1, MRC1, TCF7, MYO6, DHDDS, BIRC5, GREB1L, CDH13, DNAJC28, DMRTA1, ANOS1, TAGLN3, SULF1, SH3BGRL, TERF2IP, PRKG1, LAMB2, ACTN3, NES, RALY, PRPH, APPL2, EPPK1, COL2A1, ALDH3A2, WDR90, MCAM, SLC8A3, PDGFRA, DIO3, ING5, ZBTB16, OTC, CLEC3B, PTPRF, HP, SULT1A3, DLL3, DSEL, POLR3GL, PCLAF, HNRNPC, MLPH, ADCY2, GLB1L3, RDH10, RFTN1, ESRP2, BHMT, RBKS, PHF14, GRB7, LAMB1, NFATC4, HOXD8, TMEM47, KDM6B, COL7A1, FOXH1, DCHS1, MEOX1, CDC42BPG, FAM171A2, SLC2A3, COL18A1, MAPK8IP3, UNC5B, EPOP, GBE1, EFNB2, CHAF1A, AADAT, UNC5C, EPCAM, EPHA1, ERBB2, CPA2, LRIG1, CHAF1B, ITGA2, CDH3, CRTC3, PHF20L1, C3, BMP3, COLEC12, PRDM16, CPT1A, FGF18, FKBP9, ATAD2B, PGAP6, ZNF503, MSANTD7, TMEM132C, THNSL2, SLCO4A1, EDAR, PLXNA2, NID2, SYN1, COL6A3, ENG, ASTN1, CBFA2T2, INA, IGFBP3, COL9A1, RBPMS, DUSP9, UBTF, SPARC, TCTN1, RARRES2, HHIPL2, ITLN2, ARFGEF3, GALNT3, IGDCC4, ZMYND8, ARAP3, SIPA1L3, SALL1, HK3, SUN2, FOXO4, AFF3, FERMT1, SAFB, LPL, EXOC3L2, CLDN7, DDX21, TF, SPECC1L, SARM1, ITM2C, KLK14, NCALD, RINL, CRABP2, LRP6, ITIH2, TTLL1, SNAI2, ROR1, SMARCB1, HNRNPA2B1, SLC7A5, NEDD9, EFHD1, ATP6V1B1, PHC2, TMOD2, AHDC1, RSF1, COL1A2, GPRIN2, CD99L2, SAP18, DMRT2, MAGEB17, CDK6, CEP68, GLUL, ZNF185, ROBO3, OCIAD2, MACROH2A1, ADAMTS4, RNFT1, TTC9, CYP2S1, MAOB, TBX6, SOAT1, GAS1, ZNF524, AXL, SLIT3, SULF2, AMPD2, ERVH48-1, RAB19, PDE1B, TRIM41, BOC, LAMA1, KIF26B, ZNF669, TRIM72, DACH1, BCL7A, FHOD3, FBXL17, GJA1, FZD10, RHOU, EGFLAM, COL4A2, TFAP4, PDE4DIP, NR6A1, STMN2, HOXC6, JCAD, COX6B1, TCEA2, PBX2, PDZRN3, SOX9, WNT5A, KLF5, GLCCI1, MXD4, FZD5, PRKCH, TGFBI, PCP4, HAS3, WNT3A, PMAIP1, C4B, LAMC1, SP5, ICOSLG, HAPLN1, SKI, CD82, CALB1, ZNF672, APCDD1, H1-4, TRIML2, S100A10, UTF1, SERPINF1, GRAMD1A, EFHD2, HKDC1, NGEF, PKP3, CAV1, GATA4, EGR1, IGLL5, HMGA1, MKI67, FGF17, ATF7, EFCAB7, DDR1, ALDOB, TTC39C, ITIH5, RASSF3, LCP1, PALLD, TRH, GSTM3, ZNF483, CRB2, IL18, NGFR, CNKSR3, FHOD1, NID1, BMP1, COL5A2, DNAJC12, NLGN4X, RAB36, GMPR, CGN, ITPR1, FGG, COMMD2, PCED1B, BGN, CLDN6, DPPA4, PAPSS2, TBC1D12, UGP2, SHFL, LOC728743, EPHX3, DLL1, LNPEP, GIPC2, CA14, AGRN, GAS2, PDGFRB, CTHRC1, LAMA5, PLAT, MAMDC2, B3GNT7, XIRP1, COL9A3, HOXA1, CASP7, SDR16C5, CDX1, FGF8, ZNF202, MVP, HNRNPH3, FGB, L1CAM, EPB41, PCDH7, HMOX1, PACSIN3, SEL1L3, RREB1, PRTG, FIGNL2, FGF12, HOMER3, HPX, ANTKMT, NOS1, CES2, L1TD1, ZSCAN10, PCSK1, YPEL1, IL4R, TENT5B, PDCD4, SLC7A3, MRS2, MACROH2A2, FMOD, PAMR1, RBM47, PSIP1, SMOC1, LOXL1, GATA6, COL26A1, ITPRID2, STOM, APOA2, SLC1A3, KRT4, DPYD, AOX1, F13A1, LOXL2, F5, PLEKHG3, ALDH1A2, IFFO2, ITGA3, DES, H2AC11, DMD, ACSBG1, ABTB2, WIPF3, PLCXD3, CBX1, PDZD4, C6orf132, PBX3, GDF3, CP, SMIM12, VWA2, RBM20, APOA1, GSTA4, HTATIP2, KMT5B, COL12A1, FGA, WWC3, HOXB9, NKD1, TNK1, H2AC6, KRT28, MESP2, COL14A1, FBXL5, LAMA4, KLHL23, SAFB2, ZNF174, NFATC3, CNMD, EMILIN1, WIPF1, SH3RF3, IDUA, TRIM22, ADAMTS9, LIMCH1, SSTR2, MRC2, TJP3, CD9, EFEMP2, SLCO4C1, SH3BGRL3, MYO1F, ATP2A1, HMGN3, TXNIP, ELAVL1, PLCB4, ARG2, NHERF2, ESRP1, PRSS8, HBD, RBM22, TPST2, RAI1, FBXO4, GLDC, HLA-DQB1, LCK, HBB, ITIH3, MTERF3, FREM1, ST14, LGALS3, SDSL, COL21A1, ERBB3, DENND2B, PFKFB4, FLNC, FST, RECK, NMNAT1, ALDH8A1, MEF2D, CCDC102A, FOXC1, LPIN2, DPF3, FRAT2, PLPP2, SPTB, TEAD4, SNAI1, SRR, LFNG, MXRA5, TGM1, TUBAL3, MYH7, GPATCH1, CARD11, SLIT2, PTN, FOXC2, F11R, ZNF451, CTSK, PALM2AKAP2, MAP3K15, TCEA3, MPRIP, ARHGAP28, SSC4D, PLAAT3, PRR5-ARHGAP8, ATAT1, ATP1A2, GLI3, GPC3, SMARCC2

Column: mmc5.xlsx-Table_SX_signsomitoids-Table_S4_Significant_proteins_in_P300_proximity_labeling_in_somitoids_related_to_Figure_4
Genes (661): MLLT6, ASH2L, DCLRE1A, SAP130, ZNF830, SIX4, AXIN1, KDM1A, TFEB, SF3B2, NR2C2, MTF1, ZBTB12, CBX1, KIAA1143, TBX1, SNAPC3, GPS2, ANKRD11, ETV5, TAF4, LSM3, PLAGL2, NCOR2, ZNF292, TET2, STARD9, TSSC4, RIMBP3, PTPRZ1, NRIP1, NOTCH1, TCF15, ZSCAN25, ZBTB1, ATF7, GSE1, ICE2, SLC4A1AP, HMG20B, CLOCK, PFKFB2, ZGRF1, KHDC4, ZBTB33, SEMA3F, NIPBL, CHERP, EYA3, LSM8, ABRAXAS1, SFSWAP, ELFN1, UBN2, MGAT5, RBM25, LZIC, LDB1, RFX1, PPP4R2, KAT5, CYLD, TADA1, RCOR1, KPNA4, TCERG1, RBM10, UBR5, INPP5B, CHD7, ARID1A, INTS10, ATXN7L1, MED4, POLQ, NCOA2, NACC1, LDB2, CECR2, SGF29, MLLT10, ZSCAN9, CHD6, RCOR2, NCOA7, NR2C1, PCGF1, ZNF629, HIVEP2, PRMT2IP, QSER1, MBD6, DDX46, MYBL2, AKAP8, NR3C1, MED27, KNL1, KLHL36, CELF2, PCNP, AR, ZFP1, DEPDC7, ZNF652, LMO4, TAF7, TLK2, RBBP5, NSFL1C, RBBP7, TOX4, ID4, ASXL1, PALB2, ENSA, TRIM33, CITED2, RCOR3, HMGXB4, RPA2, RAVER1, ASXL2, MCRS1, SF1, SCAI, MECOM, ZNF597, NCOA3, SNRNP25, LIN54, BRD10, MED29, MED18, BAP1, CUX1, ARID4B, RFX5, ZNF143, GBX2, MED17, RBM17, BLTP3B, WDR82, TSPYL2, ADNP, MED1, SUPT3H, TBL1X, LMX1B, MED26, SINHCAF, EFEMP1, BCL7B, MED22, MRE11, ZBTB46, SF3B3, WDHD1, TCF7L1, SIM2, EPS8, CRAMP1, BCL7A, MEF2A, SS18L1, MED9, DPF2, XRCC4, BCL9, SUDS3, HIVEP1, ZFPM1, SNRNP40, KAT14, ZBTB16, CD2BP2, ZNF532, CPSF2, ZKSCAN4, ANAPC4, ZFHX4, TSHZ3, TLE4, UBAC1, HELLS, RBBP4, ATOH8, ZBTB39, PBX2, IRX1, MIER3, MAX, BRIP1, MSANTD3, ZBTB34, MED13L, ZFP91, FIGNL2, CCNK, E2F6, FANCA, NELFA, TEAD2, ATP6V0D2, ZC3H14, GMEB1, AGGF1, MEF2D, UIMC1, CTR9, TBX6, PHF12, ZBTB25, MORF4L1, MED12, BRMS1, CDH4, JPT1, ZNF423, GATAD1, TLE3, MNT, INTS14, PCGF6, ZBTB10, IKZF4, TP53, GPATCH1, ZC3H4, FNBP4, ZEB1, PRPF40A, ARID1B, GATAD2B, SMARCC1, MED7, JUND, CTNNB1, ZBTB43, PMF1, MED12L, MED19, SMARCD1, CPSF7, CHAMP1, LCORL, MED13, ZNF503, MAML1, BICRAL, PPIE, DOT1L, BRD8, RBM12, INO80D, EPC1, GTF2A2, SF3B1, PRPF40B, INO80E, SMARCA2, MAMLD1, PGAM5, TET1, KANSL3, ZNF18, BACC1, ZRANB2, PSME3IP1, UBN1, DHX38, TAF9, ZNF282, YY1, PSME3, PAGR1, SOX9, ARFIP2, JAZF1, JMJD1C, TP73, ZNF609, GPALPP1, TPR, BOD1L1, CSTF2T, FAM222A, BLTP3A, TNIP2, MBTD1, NR3C2, CCNC, KBTBD2, MN1, TRERF1, NCOA1, CPSF1, SUPT20H, ZC3H6, SMARCC2, PMS1, SNRNP200, DNTTIP1, RRP36, SALL1, SAMD1, SRCAP, ING1, GTF2F2, ING3, PROX1, WDR70, TRPS1, NPAT, CASP8AP2, SALL4, HDAC2, INTS15, ZMYM3, SBNO1, MED24, ABRAXAS2, SYNRG, AHDC1, MAP3K11, ANKRD12, DDHD1, LSM2, CCAR1, SYMPK, MED14, PITX1, DPF3, ARL14EP, MAGEL2, PROSER1, CDK13, ANKRA2, ERCC5, DIDO1, CDK12, PRPF3, STMN2, TET3, BRCA1, LIN37, CDK8, NRARP, CSTF2, DDX23, BCOR, ANKRD40, CENPS, EP400, TSHZ1, POLR3F, LIN9, INO80, SNRNP35, BARD1, EP300, MBIP, SOX13, FIP1L1, MRTFA, ATXN1L, MNX1, WDR83, RESF1, CPSF4, AUNIP, PHF23, NUP50, EPC2, TADA2A, DNAJC1, KLF10, SF3B5, SSBP3, PYGO2, ARID3B, ZNF398, BUD13, PPP1R10, IGBP1, JUN, ZBED4, TRIM24, EAPP, BICRA, APBB1, NFAT5, XAB2, ZBTB21, CHD8, SMARCD3, CABIN1, SMARCD2, GPATCH8, MLH1, EMSY, CCDC174, CFDP1, BRMS1L, IRF2BPL, ATXN7, ARNT, TAF6, SMARCA1, TRIM11, BRD9, KDM6A, AHR, SMARCA4, MED23, GLO1, ATF7IP2, TLE5, TAF4B, POLR3G, HDAC3, DDT, CCAR2, L3MBTL2, TWIST2, IFI16, ZMYM1, CMTR1, SART3, ATF7IP, NCOA6, LMO2, ZBTB2, PPP1R2, YLPM1, ZMIZ1, HBS1L, CBFA2T2, KLF15, KIF20B, POU2F2, CXXC5, KPNA3, SRRM2, CREBBP, ETV1, SNCA, MAML2, MTA1, NUDT21, CASZ1, SF3B4, RFXANK, CCT8, INTS13, CHD4, GTF2A1, ZNF687, PLAG1, PRRC1, ELL, SMARCE1, RAVER2, CDH2, VPS72, HMBOX1, WDR5, MGA, MLH3, CIC, NSL1, TAF5L, RAI1, ZZZ3, ZSWIM1, LMO3, MAML3, SSBP4, SBNO2, USP34, PRR12, RFXAP, RPRD1B, HCFC1, E2F5, ZNF521, YAP1, MROH1, ADGRV1, PRPF4, MED28, SOX5, SSBP2, TASOR2, BRCC3, ZMYM4, TGM2, WDR33, CUX2, MED20, SMIM12, DMAP1, TAF8, TNK1, SP5, DPY30, TCF20, FYRD1, TCF7L2, TCF12, SALL3, SEMA5B, LHX5, TDRP, LEF1, MED6, TSC22D1, PAK2, SIN3A, PPP4R3A, MED21, PCM1, ZNF354C, FIGN, IRF2BP2, TAF9B, TOX3, MBD5, ZNF200, PIBF1, ZNF703, YEATS2, MED10, HOXB3, RPA3, RPRD2, TFG, NSRP1, RPP21, MRGBP, PAF1, GMEB2, VEZF1, GTF2F1, TCF4, KMT2E, HDX, GLI1, CCNT1, MYBL1, ACTL6A, TLE1, AFTPH, HOXD8, FAM50A, NOTCH2, WBP11, KBTBD7, ZXDC, PYGO1, RXRA, RBM20, MED8, U2SURP, CBFA2T3, FAM222B, OBI1, MEAF6, RPA1, CPSF6, SPDL1, PAXIP1, TMSB4X, ISY1, TAF3, MED11, MLLT1, TAF5, OGT, GTF2I, POU2F1, ZNF746, AGFG1, SIX5, CDK2AP1, PSPC1, FOXA2, SUGP2, SOX8, HIRA, YEATS4, PRCC, KDM1B, HSF2, ORC3, RFX7, ZSCAN18, TRIM28, EXO1, CXXC1, SALL2, BCL7C, CREB1, BCL9L, ZNF318, PDCD7, KMT2D, ZMIZ2, PRPF8, MESP2, CDK19, WRNIP1, SOBP, SETD1A, CSTF3, ZNF281, EAF1, BRD4, PRDM4, ICE1, KMT2C, FOXK2, MASTL, EFTUD2, BEGAIN, SMARCB1, DDX42, TCF3, BEND3, ATXN1, ASTE1, LIN52, ZC4H2, ELL2, SP8, BAHCC1, ZNF516, HTATSF1, NCOR1, FUBP1, KDM3B, ARID3A, ZEB2, JMY, SNAPC5, ING2, MED15, ZNF362, NAB1, TBL1XR1, NFRKB, MED31, KIF5A, RBBP8, AKAP3, SNCG, FANCM, CPVL, ETV4, KRABD3

Column: mmc6.xlsx-Table_S5-Table_S5_List_of_differentially_expressed_genes_identified_in_BPTF_knockout_somitoids_related_to_Figure_5
Genes (341): OSR1, ZNF280D, RORB, FCGR2A, RGS16, NRXN1, DDIT4L, CADPS, HOXC9, REG1A, DLEC1, IKZF1, RASL12, TNNI3, ZNF835, LEMD1, SLFN12, HLA-DOA, CD40, PARP9, SKAP1, STAG3, GSTO2, SPTB, IRX3, TWIST2, SOX3, NPY1R, EPCAM, NOXA1, TUBA4A, PCDHB5, FBLN2, ZMAT4, H1-1, AVPR1A, CA10, CACNG6, NMNAT2, SOX2, TSPAN15, GABRA4, HMGCLL1, SRRM4, TNFRSF10C, ZNF648, BLACAT1, CSPG4, ADCY8, CDKN1A, SEMA3F, NPY5R, ESYT3, TNNT1, C1R, RFX4, RUNX1, C8orf88, ITPR3, ADAMTSL3, HERC5, BMP8B, CYP2S1, EPS8L2, LIF, ADAM33, VRTN, FMOD, KCNQ1, ADAMTS18, HSPA12B, ONECUT2, ISLR2, SLFN13, ADGRG1, AGBL4, ASXL3, LRP1B, SEMA3D, ZDHHC1, GDF7, TBX15, LRATD2, CSMD2, ELN, FSTL5, MACC1, DMRTA2, ALPL, DNALI1, ACBD4, CHRNA3, C1RL, NR2F2, KCNK10, CCDC178, VGF, GRIA1, BTN2A2, SIM1, KCNK12, STK32A, COL21A1, GGACT, GATA2, PLAU, DRAM1, DHDH, ZSCAN10, TNFRSF10A, MYZAP, C12orf56, CTSF, CNPY1, WFDC2, CNTNAP4, FAM50B, NFAM1, TRPA1, CEBPB, EBF3, CRYGN, LRRC4B, RBM24, NPTX2, BMF, POPDC1, ALX4, SMIM32, SYCP2, RSPO4, ILDR2, MEI4, SYN1, TNFAIP2, KCNQ3, PCDHB16, PPP1R16B, FILIP1, MICAL2, TPPP3, ABCC9, BTN3A3, C3orf52, MT1E, MYH14, LANCL3, PADI2, DSC3, ZNF132, MAL2, LDLRAD2, CDH12, EXOC3L2, SORCS1, MATN3, FOXI3, CCDC69, CRABP2, SAMD12, KLRG2, MOCOS, NRXN2, DOCK10, PHLDA3, CFTR, CD274, SLC8A2, BTN3A1, HPSE2, KISS1R, ADGRG6, PRELP, PRPH2, TRABD2A, PDPN, SLC30A4, BTN3A2, GBX2, C3orf80, EPAS1, PAPLN, FLRT3, P2RX3, MUC19, C6orf141, ELL3, LDLRAD4, LAMA4, FOXD1, EPHA5, VIPR2, ALDH1L1, DMRT2, CLDN6, GRIA4, COL22A1, FGFBP3, TRHDE, CD82, STARD13, PRAG1, SKIDA1, SYTL5, TEK, HEPH, SLC10A4, MGAT5B, NRIP3, NFE2L3, ARHGEF28, CES3, PRKCE, ADAMTSL1, VSTM4, BACE2, HES5, TBX3, GABRQ, NEUROG2, SEMA3G, TNC, NTRK3, CCKBR, PLPPR5, S1PR5, LIX1, PRKCB, PDE4B, PTCHD4, EML5, LCTL, SLC35F3, GALNT15, PTPRB, ITGA4, PDGFRA, ZNF280B, ATP10A, ARMCX6, GAS1, ITPKB, HDC, NOVA2, SLC6A3, SV2C, CDH3, MAFA, CCM2L, AMIGO2, LMX1B, TESC, CCDC125, C1QL3, AMER2, SPP1, NPL, CRIP3, NRN1, EN2, APLN, EMILIN3, CRACR2B, PCSK1, CR1L, MICB, LOC102724428, SCML4, EDN1, BTBD17, PHYHIPL, GAP43, NKX1-2, DNAH11, PPP4R4, SORCS3, CPM, CDH6, ACKR3, AMT, NPR1, PRKCH, COL9A3, ESRP1, EPHA3, PLD5, ABCA5, KLHDC8A, TRPC4, JPH4, SPARCL1, SULF1, SLC2A3, TNFSF9, LHX2, TNK1, HNF1B, WDR86, LPL, HES3, SHD, PRLR, HOXC6, PID1, PLEKHA2, HSPB6, CA12, L1TD1, SHANK2, ALK, CHL1, CRACDL, HEY2, TARP, FIBCD1, HOXC8, UNCX, LCP1, GPR176, FGFR3, MAP2, MYT1, HOXA9, POU3F1, NOL4, ETS1, PLPP2, GCHFR, SLC18A1, CACNG8, HMX1, PRPH, TLR3, SOX21, CEBPZOS, NLRX1, SYT10, NETO1, JAM2, B3GAT2, HRK

Column: mmc7.xlsx-Table_S6-Table_S6_List_of_differentially_expressed_genes_identified_in_RBPJ_knockout_somitoids_related_to_Figure_5
Genes (120): TRPC4, KLHL14, HNF1B, SLC6A3, ZNF667, SV2C, LAMC2, UNCX, SRRM4, HES3, HOXB1, DMRTA2, ACKR3, DRD1, ADCY8, MYH14, UNC80, KCNK2, GRIA4, NETO1, OCA2, EDN1, HDC, TNC, SLC16A12, GASK1B, LPL, ILDR2, NKX1-2, SIM2, GRHL3, BGN, MAP2, BHLHE40, SORCS3, RFX4, FGF14, TBX18, CORIN, PID1, SLC18A1, GADD45B, WNT3A, EN2, CREB5, TFCP2L1, CCDC178, NEUROG2, TEK, F3, KLHDC8A, SCUBE2, CSMD1, ADGRA2, PAX6, SLC18A2, FBXO2, CD274, NRN1, ALK, NRG3, CRABP1, DLEC1, COL21A1, PLD5, H1-1, RASSF9, ONECUT2, CYP1A1, QNG1, SOX3, RGS16, FOXJ1, CA12, DNAH11, PAX7, CDH6, SCGN, MICAL2, NGFR, VIPR2, GLIPR1, MMRN1, LIX1, EPHA5, PHACTR3, NRXN1, PLEKHA6, HES4, PRMT8, FLT1, PLK2, SORCS1, MYBPC1, IRX3, OLIG3, AFAP1L2, HPSE2, SEMA3F, SOX21, SIDT1, ETS1, FILIP1, MYZAP, SPP1, RGS6, PCP4, LOX, KANK4, NDP, MIXL1, GUCY1A1, ZFP3, ABCC9, CNTNAP4, FOXA1, ASXL3, GRIA1, MCOLN3, SLC35F3

Column: mmc8.xlsx-Table_S7-Table_S7_List_of_differentially_expressed_genes_identified_in_CITED2_knockout_somitoids_related_to_Figure_5
Genes (123): COL25A1, IRX5, SORCS1, FGFBP3, ACKR3, SIM1, BLACAT1, CR1L, SRRM4, KCNK12, MAP2, CD82, ONECUT2, SOX3, PCSK1, PID1, SPARCL1, FABP7, CORIN, DNAH11, MFNG, UNCX, GRIA1, AMIGO2, CFTR, PAX6, EDN1, FSTL5, RGS4, RGS16, ILDR2, SYT2, SNAI2, SCUBE2, ASXL3, PRMT8, NRN1, UNC80, PRPH, GABRB1, CCDC178, CHL1, SORBS2, KLHDC8A, NEUROG2, HOXA9, NRXN2, TESC, SLC6A3, CNTNAP4, DNAJC5B, LRP1B, AMER2, MGAT5B, NRXN1, LHX6, NPAS2, PGM5, KCNB1, NDP, FILIP1, TMEM255A, DOK5, ITPKB, CDH6, SORCS3, ADORA1, DLEC1, SOX21, SLC2A5, PLD5, LRATD2, ARHGEF28, FCGR2A, HES3, STEAP1, CA12, KCNJ13, LIX1, PCDHAC2, C3orf52, MOXD1, FMOD, MICAL2, CD274, LMO3, F2RL2, HDC, MMRN1, POU3F1, TRPC4, ATP8B4, GDF10, LCTL, ISLR2, MT1E, LPL, FGF12, ALX4, TFCP2L1, DPYD, FBP1, KCNK10, TNC, CSMD2, FOXI3, ZNF667, PDPN, ALK, VGF, NKX1-2, HES5, ADCY8, SYTL5, SLC18A1, IRX3, PLPP2, PTPRN, ADAMTS18, RFX4, FRMPD4, SLC35F3, EDN3
